Gene lists read by software from the paper's tables and supplementary files (Rummagene). Names were converted to human gene symbols, whatever the organism studied; row order is not kept.

Genes (10): ULK3 MAP1LC3B ULK2 ATG7 ATG5 MAP1LC3A ULK1 EPAS1 HIF1A PDGFB
Column: jciinsight-9-162449-s060.xlsx-Fig_7-Unnamed_1

Paper: PMC11141934
